Paper: PMC9788990
Source: Rummagene, which extracts columns of genes from supplementary tables. Genes are given as human symbols even where the study used another organism, and not in the table's order.

Column: mmc6.xlsx-TF_Motif_Analysis-Term
Caption: of genes differentially regulated by SD We found 757 significantly enriched transcription factor signatures (**Table S5**)  Table S5. Transcription factor enrichment analysis of the SD significantly differential transcripts using Enrichr, related to Figure 1
Genes (286): ADNP, AFF1, AHR, AR, ARID1A, ARNT, ASH2L, ASXL1, ATF3, AUTS2, BACH1, BCL11B, BCL3, BCL6, BCOR, BMI1, BRD4, CBX2, CCND1, CDH4, CDKN2AIP, CDX2, CEBPA, CEBPB, CEBPD, CHD1, CHD4, CHD7, CIITA, CLOCK, CNOT3, CREB1, CREM, CRX, CTBP1, CTBP2, CTCF, CTNNB1, CUX1, DACH1, DCP1A, DLX4, DMRT1, DNAJC2, DROSHA, E2F1, E2F2, E2F4, E2F7, E4F1, EBF1, EED, EGR1, ELF1, ELF3, ELF5, ELK1, ELK3, ELK4, EOMES, EP300, ERAL1, ERG, ESR1, ESR2, ESRRB, ETS1, ETS2, ETV1, ETV2, EWSR1, EZH2, FLI1, FOSL1, FOXA1, FOXA2, FOXH1, FOXI1, FOXM1, FOXO1, FOXO3, FOXP1, FOXP2, FOXP3, FUS, GABPA, GATA1, GATA2, GATA3, GATA4, GATA6, GBX2, GFI1B, GLI1, GRHL2, GTF3C2, HAND2, HCFC1, HIF1A, HNF1A, HNF4A, HOXA2, HOXB13, HOXB4, HOXB7, HOXC9, HOXD13, HSF1, HTT, IGF1R, IKZF1, ILF3, IRF1, IRF4, IRF8, ISL1, JARID2, JUN, JUND, KDM2B, KDM5A, KDM5B, KDM6A, KLF1, KLF2, KLF4, KLF5, KLF6, LDB1, LEF1, LMO2, LUZP1, LYL1, MAF, MBD3, MECOM, MEF2A, MEIS1, MITF, MLLT1, MNX1, MTF2, MYB, MYBL1, MYBL2, MYC, MYCN, NACC1, NANOG, NCOR1, NCOR2, NELFA, NEUROD2, NFE2, NFE2L2, NFIB, NFIC, NFKB1, NFYA, NFYB, NKX2-5, NOTCH1, NR0B1, NR1H3, NR1I2, NR3C1, NR3C2, NR4A2, NUCKS1, OLIG2, PADI4, PAX6, PBX1, PCGF2, PDX1, PGR, PHC1, PHF8, PHOX2B, PIAS1, PITX1, POLD3, POU2F1, POU3F1, POU3F2, POU5F1, PPARA, PPARD, PPARG, PRDM14, PRDM16, PRDM5, RAC3, RAD21, RARA, RARB, RARG, RBPJ, RCOR1, RCOR2, RCOR3, RELA, RELB, REST, RNF2, RUNX1, RUNX2, RXRA, SALL1, SALL4, SETDB1, SIN3A, SIN3B, SMAD1, SMAD2, SMAD3, SMAD4, SMARCA4, SMARCD1, SMC1A, SMC3, SMC4, SOX11, SOX17, SOX2, SOX3, SOX4, SOX6, SOX9, SPI1, SREBF1, SREBF2, SRF, SRY, STAG1, STAT1, STAT3, STAT4, STAT5A, STAT5B, STAT6, SUZ12, TAF15, TAF2, TAF7L, TAL1, TBP, TBX2, TBX20, TBX3, TBX4, TBX5, TCF21, TCF3, TCF4, TCF7, TCF7L2, TDRD3, TEAD4, TET1, TFAP2A, TFAP2C, TFEB, THAP11, THRA, TOP2B, TP53, TP63, TRIM28, TTF2, VDR, WDR5, WT1, XRN2, YAP1, YY1, ZBTB16, ZFP42, ZFP57, ZFX, ZIC3, ZMYND8, ZNF217, ZNF263, ZNF274, ZNF652

Column: mmc5.xlsx-Data-SD_differential_Significantly_cycling
Caption: DPI (Figure S3B - Fisher exact test p value = 7.7 × 10−26 and **Table S4**)  Table S4. Overlapping gene/protein lists with our SD differential genes, related to Figure 3
Genes (880): AAK1, ACADL, ACCS, ACOT1, ACSF2, ADAMTS17, ADAMTS4, ADAMTSL4, ADAP2, ADARB1, ADAT1, ADCY1, ADGRE5, ADGRG3, ADGRL3, ADRB2, AFAP1, AFDN, AFF3, AGAP2, AGO2, AHCY, AHCYL2, AHNAK, AKAP13, AKAP7, ALDH5A1, ALKBH5, ALPK1, AMER1, AMIGO1, ANKRD1, ANKRD13A, ANKRD16, ANKRD33B, ANKRD40, AOPEP, APC2, APOBEC1, ARGLU1, ARHGAP20, ARHGAP4, ARHGAP9, ARHGEF10L, ARHGEF28, ARHGEF37, ARL4D, ARL5C, ARMC6, ARRDC3, ARSG, ASB8, ASH1L, ATG13, ATOSA, ATP13A4, ATP2B2, ATP6V0A2, ATP7B, ATP8A1, AVEN, AXIN2, B4GALT2, BANP, BATF, BAZ1B, BCAR3, BCL11A, BCL2L1, BCL2L2, BCL9L, BCORL1, BCR, BDP1, BHLHE41, BID, BIK, BLK, BLNK, BMAL1, BPNT1, BPTF, BRAP, BRI3, BTBD3, BTBD7, C1GALT1C1, C1QTNF2, CABLES1, CACHD1, CACNA1I, CACNB1, CACYBP, CALR, CAMSAP1, CAND2, CAPN2, CARMIL1, CARNS1, CASP4, CASTOR1, CBX7, CCDC112, CCDC117, CCDC141, CCDC42, CCDC6, CCNJL, CCNT2, CCPG1, CCR6, CCT3, CCT5, CCT6A, CD19, CD22, CD300A, CD300E, CD320, CD37, CD7, CD79A, CD79B, CDC25B, CDC42BPA, CDH24, CDK2AP2, CDKL1, CDKN1A, CDR2, CDYL2, CEACAM19, CEBPG, CEP43, CERK, CERS4, CFAP97D2, CHID1, CHORDC1, CHPF2, CILK1, CIRBP, CKB, CLIC3, CLIC5, CLIP1, CLN5, CLN6, CLOCK, CLPB, CMC1, CMTM7, COL23A1, COLQ, COMMD10, CORO1A, CORO7, CPAP, CRELD1, CRELD2, CREM, CRK, CRY2, CSF3R, CSRNP1, CSRNP2, CTBP2, CTTNBP2, CX3CR1, CXCR3, CXCR5, CYFIP2, CYS1, DAB2IP, DAND5, DAPK1, DAZAP2, DBP, DCAF1, DCAF15, DCAF4, DCLK3, DCUN1D3, DDB2, DDIT3, DDX46, DESI1, DGKD, DHCR7, DHRS3, DIPK1A, DIS3L, DIS3L2, DMAC2, DNAJA1, DNAJB1, DNAJC1, DNAJC14, DNAJC3, DOCK9, DPH6, DPP9, DTNA, DTX4, DUSP1, DUSP11, DUSP16, DUSP2, DUSP7, DUSP8, DUT, DYNC2LI1, DYNLL1, DYNLT4, E2F3, EBPL, ECH1, ECHDC3, EDN1, EFCAB14, EIF4G1, ELFN1, ELK1, ELOA, ELOVL7, EMP1, ENDOD1, ENSA, ENTPD1, ENTPD6, ENTREP1, EP300, EPB41L4A, EPB41L4B, EPS15L1, EPSTI1, ERC1, ERCC5, ERLIN1, ERLN, ESRP2, EWSR1, EXD2, EXOC8, EXTL2, FAM107A, FAM107B, FAM120B, FAM120C, FAM124B, FAM178B, FAM222A, FAM53C, FAM78B, FAM81B, FBP2, FBXO46, FBXW10, FBXW8, FCHSD1, FCMR, FCRL1, FCRLA, FGFR3, FHIP1A, FIBIN, FIBP, FKBP10, FKBP14, FKBP4, FMNL2, FMO2, FNBP4, FOSL2, FOXK1, FOXO3, FUS, FXR1, FZD2, FZD3, FZD6, GASK1A, GATA3, GATA5, GATAD2B, GCAT, GDAP2, GDPD1, GFM2, GFPT2, GFRA2, GIMAP1, GIMAP8, GLB1L2, GLUL, GMFG, GNG8, GOT2, GPR132, GPR137C, GPSM3, GRAMD2A, GRAMD2B, GRK6, GRPEL2, GSDME, GSTA3, GSTM4, GSTT2, GTF2H3, H2AC25, H2AC7, H2BC21, H2BC4, H2BC6, H3C14, HAAO, HACL1, HAGHL, HBP1, HDAC11, HDAC3, HDAC4, HDLBP, HEATR5B, HEBP2, HECTD3, HECTD4, HEPACAM, HERC2, HERC3, HERC4, HERPUD1, HFE, HHIP, HIVEP2, HMGN2, HNRNPA1, HNRNPC, HNRNPDL, HNRNPUL2, HOGA1, HS6ST1, HSH2D, HSP90AA1, HSP90AB1, HSP90B1, HSPA12B, HSPA1A, HSPA1B, HSPA4, HSPA4L, HSPA5, HSPA8, HSPB1, HTATIP2, HTRA3, HYOU1, IAH1, IARS2, IFITM10, IGFBP3, IL21R, IL2RB, IL6R, ING1, INO80C, INTS10, INVS, IPO13, IPO7, ITGB6, ITPRID2, ITPRIPL2, ITSN1, ITSN2, JADE2, JAM2, JARID2, JDP2, JMJD6, KANK2, KANK3, KANK4, KAT6A, KCNE2, KCNJ15, KCNK6, KCTD21, KDM5C, KHDRBS1, KIF13A, KIF21B, KIFC3, KLC1, KLF11, KLF15, KLF3, KLF9, KLHDC9, KLHL25, KLHL29, KLHL5, KMT2A, KMT5A, KRAS, KRT80, LAMTOR1, LARP4, LATS2, LAX1, LEFTY1, LEO1, LIMD2, LIMS2, LIPE, LMAN2L, LMNTD1, LMO7, LMTK2, LONRF3, LPCAT2, LPIN2, LRP6, LRRC32, LSM14A, LST1, LTB, LUZP1, LY6D, LYZL4, MACROD2, MACROH2A2, MAFG, MAFK, MAN2A1, MANF, MAP3K6, MAP4, MAPRE2, MARVELD1, MAT2A, MATK, MAU2, MBD1, MCF2L, MCL1, MCM7, MCOLN1, MCTP1, MEFV, MEPCE, METTL16, MFHAS1, MGAT2, MGME1, MIB1, MICAL1, MKNK2, MMAA, MMP11, MMP19, MMP9, MN1, MNMIP1, MOGS, MON2, MORN1, MPDU1, MPG, MPP4, MPPE1, MPZL1, MR1, MRAS, MRI1, MRPS25, MTAP, MTCL1, MTF1, MTMR4, MTRR, MTX3, MUC20, MXD4, MYH13, MYO1D, NASP, NCALD, NCBP2, NCF4, NCK1, NCOA5, NCOR1, NDUFS3, NEIL2, NEK2, NEMP2, NEU2, NEURL3, NEURL4, NFE2L1, NFE2L2, NFIL3, NFYA, NHERF2, NIPSNAP2, NKD1, NKD2, NMNAT3, NNAT, NOL3, NPAS2, NPC1, NPEPPS, NPR1, NPTX1, NR1D2, NR4A2, NR4A3, NRM, NRROS, NUB1, NUDT16, NXPE4, NXPH3, OGFOD1, OIT3, OPA3, OPLAH, ORMDL2, OSGIN1, OTUD7B, OXSR1, P2RX5, P3H1, P4HA1, P4HA2, PACS2, PACSIN2, PADI1, PADI2, PAFAH1B3, PAIP2, PALS1, PARD3, PARL, PAX5, PCSK5, PDCD4, PDE1B, PDE2A, PDIA6, PDLIM2, PDLIM5, PDS5A, PEAR1, PER1, PER3, PEX26, PEX6, PEX7, PFKFB2, PFN2, PHACTR4, PHF10, PHF2, PHF3, PHF8, PHLDB1, PHLPP1, PHPT1, PHYKPL, PIGA, PIH1D2, PIK3CA, PIK3CD, PKD1, PKD2, PKNOX2, PKP4, PLA2G7, PLCB4, PLEKHA6, PLEKHF1, PLEKHG6, PLXNA2, PLXND1, PNP, POLB, POLG, POMT1, POMT2, POU6F1, PPCDC, PPL, PPM1B, PPME1, PPOX, PPP1R13B, PPP2R5D, PRAF2, PRCD, PRDM2, PRDX6, PRKAR2A, PRKCA, PRKX, PROSER2, PRPF3, PRRG3, PSME3, PTPMT1, PTPN11, PTPN20, PTPN21, PURG, PVR, PXDC1, RAB22A, RAB27A, RAB3A, RAB3C, RAB6A, RABEP1, RABGEF1, RABL6, RAC3, RAD52, RALBP1, RALGAPA2, RALGAPB, RALGPS2, RAMP2, RANGAP1, RAPGEF3, RAPGEF5, RAPH1, RASAL1, RASGEF1A, RASL11A, RBM15B, RBM3, RBMX, RCAN2, RCBTB2, RDH11, REM1, RGCC, RGMA, RGS12, RHOB, RHOC, RHOF, RHOU, RILP, RIN3, RIPK1, RIPOR2, RNASE6, RND1, RNF128, ROCK2, RORA, RPL3, RPRD1A, RPS6KC1, RRP15, RSAD1, RSRC1, RTCA, RTN4RL2, RUBCNL, RUSC2, RXRG, RYBP, RYK, S100A7A, S1PR5, SCARB2, SCN3A, SCNN1A, SDF2L1, SDHD, SDR39U1, SDR42E1, SECISBP2L, SELENBP1, SELL, SEPHS1, SEPTIN11, SEPTIN8, SERINC3, SERPINA7, SERPINE1, SERPINH1, SF1, SFT2D2, SH3KBP1, SIK1, SIPA1L3, SIX5, SLC11A1, SLC12A4, SLC15A4, SLC18B1, SLC22A3, SLC25A25, SLC25A30, SLC25A51, SLC28A2, SLC2A9, SLC31A1, SLC35B3, SLC35B4, SLC35E3, SLC43A2, SLC43A3, SLC49A4, SLC50A1, SLC60A1, SLC6A6, SLCO3A1, SLIT2, SLITRK6, SMCR8, SMPD1, SNAPIN, SNX22, SNX25, SNX29, SNX3, SORBS3, SORD, SP110, SPAAR, SPATA13, SPEN, SPHK1, SPHK2, SPTAN1, SRPK3, SRSF2, ST13, ST6GALNAC2, STAT5A, STAU1, STBD1, STK35, STK38, STMN1, STX17, STX1A, STX3, SUCLG2, SUN1, SWT1, SYDE2, SYT11, TACC2, TAF12, TAF4, TAF8, TBC1D10A, TBC1D10C, TBC1D8, TBCEL, TBL2, TCP1, TEAD2, TEAD4, TENT4A, TENT5B, TEX2, TFDP2, TGFBRAP1, TGM2, THBD, TIAM1, TIMP3, TINAG, TK2, TKT, TLE1, TLR1, TMEM131L, TMEM185A, TMEM204, TMEM33, TMEM39A, TMEM50B, TMEM51, TMEM62, TMEM8B, TMEM9, TMTC1, TNFRSF13C, TNS1, TNS2, TOLLIP, TOP1, TOX2, TPBGL, TPD52L2, TRA2A, TRAF3IP3, TRAK2, TRAPPC2L, TRAPPC8, TRDMT1, TRIM16, TRIM3, TRIM65, TRIM7, TRIM8, TRIOBP, TRIP10, TRUB2, TSC22D3, TSPAN11, TSPAN5, TUBD1, TUBGCP2, TUBGCP4, TUFT1, TULP4, TXNL4A, TXNRD3, UBL4A, UBQLN1, UBQLN4, UBR2, UBTF, UBXN2B, UBXN4, UHRF2, UNC13B, UNC5CL, UROS, USP13, USP21, USP28, USP31, USP47, USP54, UST, VASN, VDAC2, VIPR2, VPS45, WASF2, WASF3, WDCP, WDFY1, WDFY3, WDR12, WDR82, WIPF2, WIPF3, WSB1, XDH, XKRX, XPNPEP3, YAP1, YBX3, YLPM1, ZBTB16, ZBTB2, ZBTB39, ZBTB4, ZC3H12D, ZCCHC8, ZDHHC4, ZFR, ZFYVE21, ZHX2, ZHX3, ZNFX1, ZSCAN20, ZW10

Column: mmc5.xlsx-Data-SD_differential_Daniloski_et_al
Caption: DPI (Figure S3B - Fisher exact test p value = 7.7 × 10−26 and **Table S4**)  Table S4. Overlapping gene/protein lists with our SD differential genes, related to Figure 3
Genes (10): ACTR2, ACTR3, ATL1, ATP6AP1, ATP6V0B, ATP6V0D1, PIK3C3, SFN, SPEN, WDR81

Column: mmc5.xlsx-Data-SD_differential_Wei_et_al
Caption: DPI (Figure S3B - Fisher exact test p value = 7.7 × 10−26 and **Table S4**)  Table S4. Overlapping gene/protein lists with our SD differential genes, related to Figure 3
Genes (11): CREBBP, DPF2, ELOA, JMJD6, KMT2D, OSBPL8, PHIP, RAD54L2, RYBP, SIK1, TMX3

Column: mmc5.xlsx-Data-SD_differential_Zu_et_al
Caption: DPI (Figure S3B - Fisher exact test p value = 7.7 × 10−26 and **Table S4**)  Table S4. Overlapping gene/protein lists with our SD differential genes, related to Figure 3
Genes (8): ACTR2, ACTR3, CCDC93, COMMD10, COMMD8, NPC1, NPC2, WDR81

Column: mmc5.xlsx-Data-SD_differential_Gordon_et_al
Caption: DPI (Figure S3B - Fisher exact test p value = 7.7 × 10−26 and **Table S4**)  Table S4. Overlapping gene/protein lists with our SD differential genes, related to Figure 3
Genes (87): ANO6, AP2M1, AP3B1, ATP1B1, ATP6AP1, BRD4, CEP43, CHPF2, COMT, CRTC3, CSDE1, CUL2, CWC27, DNAJC11, DNAJC19, EIF4H, ERC1, ERGIC1, ERLEC1, FKBP10, FKBP15, G3BP2, GCC1, GCC2, GGCX, GNB1, GOLGA3, GOLGB1, HS2ST1, HS6ST2, HYOU1, IL17RA, JAKMIP1, LMAN2, LOX, MARK2, MEPCE, MIB1, MIPOL1, MOGS, MRPS25, NAT14, NIN, NPC2, NPTX1, NSD2, NUP210, PCNT, PLAT, PLEKHA5, POGLUT2, POGLUT3, PPT1, PRKAR2A, PRRC2B, PTBP2, PUSL1, PVR, RAB14, RAP1GDS1, RBM28, RETREG3, RHOA, RIPK1, RNF41, RTN4, SCCPDH, SDF2, SLC30A9, SLU7, SMOC1, SRP72, SUN2, TBKBP1, TIMM29, TLE1, TMED5, TMEM97, TRIM59, TUBGCP2, UBAP2L, UPF1, USP13, USP54, WFS1, ZC3H18, ZDHHC5

Column: mmc5.xlsx-Data-SD_Up_Li_et_al_Down
Caption: DPI (Figure S3B - Fisher exact test p value = 7.7 × 10−26 and **Table S4**)  Table S4. Overlapping gene/protein lists with our SD differential genes, related to Figure 3
Genes (159): ACRBP, ADAMTS17, ADAT1, AHCYL2, AHDC1, AMIGO1, ANKRD33B, APEX2, ARMC6, BAG3, BANP, BICD2, BMAL1, BMS1, CABP1, CAD, CAMSAP1, CCDC117, CCDC137, CCNJL, CDH24, CDKN1A, CHORDC1, CHTF8, CNTNAP1, CTRL, DAPK1, DNAJA1, DNAJB1, DNAJB2, DNASE1L2, DPP9, DQX1, DTX4, DUSP1, DUSP8, DVL1, EFNB3, EGFR, FAM124B, FAM222B, FCHSD1, FOXK2, GPRASP1, GRAMD1A, HPS4, HSP90AA1, HSP90AB1, HSPA12B, HSPA1A, HSPA1B, HSPA4L, HSPA5, HSPA8, HSPD1, HSPH1, HYOU1, IARS1, INTS1, INTS2, INTS3, IRF2BP2, ITGA10, JADE2, JAG2, JMJD6, KLF7, LEO1, LMAN2L, LMTK2, MAPK11, MAPT, MAT2A, METTL16, METTL25B, MIGA2, MOGS, MORC4, MSC, MST1R, MTMR4, MYO5C, NCOA5, NEURL4, NFIL3, NFYA, NKD2, NOCT, NPAS2, NR4A3, NTRK2, P4HA1, PALLD, PCDH1, PCDHGA12, PCYOX1L, PEG10, PIGA, PKNOX1, PLEC, PLXNA3, POMT1, PPP1R26, PRDM15, PRDM2, PRKD2, PTK6, PTPN23, RASGRP2, RASL11A, RBM14, RBM28, RBM6, RET, RIN3, RTP3, S100A7A, SAMD1, SERPINH1, SH2B1, SH3PXD2A, SIX5, SLC15A2, SLC39A14, SLC5A3, SLC7A6, SMPD3, SNRNP48, SRPK1, ST13, STIP1, STXBP1, SUGP2, SYVN1, TBC1D4, TBX3, TLN2, TMC7, TNFRSF25, TOX2, TRIM3, TRIM65, TRIM8, TTF1, TTLL4, TTPAL, TUFT1, UBA5, UBFD1, UBQLN4, USP31, WDCP, WDR12, ZBTB40, ZDHHC18, ZKSCAN3, ZNF276, ZNF319, ZSCAN20

Column: mmc5.xlsx-Data-SD_Up_Li_et_al_Up
Caption: DPI (Figure S3B - Fisher exact test p value = 7.7 × 10−26 and **Table S4**)  Table S4. Overlapping gene/protein lists with our SD differential genes, related to Figure 3
Genes (26): ACER2, ADGRL3, AMIGO2, ATP2B2, BMF, BST1, C5AR1, CCRL2, CHP1, CPT1A, CTSH, CYP39A1, CYS1, HBP1, KRT79, LGALS9, LYVE1, MMP3, OSGIN1, PNP, PRSS23, SFTPD, SGPP2, STBD1, UCP2, UPP1

Column: mmc5.xlsx-Data-SD_Down_Li_et_al_Up
Caption: DPI (Figure S3B - Fisher exact test p value = 7.7 × 10−26 and **Table S4**)  Table S4. Overlapping gene/protein lists with our SD differential genes, related to Figure 3
Genes (143): ADSS1, ALDOC, AMDHD2, ANGPTL2, APOBEC4, ARHGEF10L, ARHGEF37, ARSG, ATP1A3, AZIN2, BHLHE40, BHLHE41, BIN3, BMX, CARD9, CASP4, CCR2, CD300A, CD300E, CD300LB, CD300LD, CD38, CD84, CDA, CHAF1B, CIRBP, CLEC12A, CLEC5A, CLEC7A, CLN6, CTSA, CX3CR1, CYBB, DBP, DDX60, DHX58, DIXDC1, DTD2, EIF2A, EMILIN2, EPOR, ERLEC1, EVA1A, EVI2A, EXOC6, EXTL2, F13A1, FCGR1A, FGL2, FGR, FOXL1, FRK, GALNS, GM2A, GPR141, GPR21, GPR35, GSR, H1-0, HACD4, HCK, HDAC11, HEXB, HID1, HLF, HMGN2, HOGA1, HPN, ID2, IFIT3, IGSF6, IL15, LAIR1, LEFTY1, LMO2, LRRC25, LST1, METRNL, MILR1, MSRB1, MX1, MYO1F, NCF2, NFAM1, NMNAT3, NPTN, NR1D2, NXPE4, OAS3, OAZ2, OGFRL1, OIT3, PER3, PILRA, PLA2G7, PLAC8, PLD4, PLEK, PLK2, PLSCR2, PPFIA4, PRCP, PRR5L, RAB32, RASD2, RGS2, RNASE6, S100A14, S100A4, S100A8, S100A9, S1PR5, SAT1, SERPINB10, SETDB2, SGK3, SLC11A1, SLC25A16, SLC2A6, SMPDL3B, SORD, SUSD3, TBCEL, TC2N, TCF19, TGM3, TIFA, TIFAB, TLR7, TMEM51, TMEM86A, TMEM88, TNFRSF1B, TNFSF10, TPD52, TRAPPC1, TREM2, TREML4, TYROBP, URI1, VRK2, ZBTB22, ZC3H6

Column: mmc5.xlsx-Data-SD_Down_Li_et_al_Down
Caption: DPI (Figure S3B - Fisher exact test p value = 7.7 × 10−26 and **Table S4**)  Table S4. Overlapping gene/protein lists with our SD differential genes, related to Figure 3
Genes (23): AACS, ACAP1, BHLHA15, CASKIN1, CCR3, COLQ, CTTNBP2, CYP51A1, DHCR7, DNM3, GFRA2, HSD17B7, IDI1, IZUMO4, JMJD7, LDLR, NOP58, QPRT, SCN3A, SCN7A, SLC25A35, TNC, UNC5CL
